Gene lists read by software from the paper's tables and supplementary files (Rummagene). Names were converted to human gene symbols, whatever the organism studied; row order is not kept.

Genes (22): RMND5A, CORO1C, PDIA4, CUX1, SPECC1, UHRF1, CRIM1, NOTCH1, KHDC4, GNG7, GDI2, FAT1, ZNF714, PKD2, TRERF1, ZNF609, CAMSAP1, PARD3, MYLK, CCND1, SEPTIN9, EPSTI1
Column: fonc-12-1026073.nxml--Gene_symbol
Caption: phosphorylated EGFR, thus regulating the proliferation of OSCC tumor cells (63) (Figure 2 and **Table 1**)  Mechanisms of action and biological functions of key circRNAs involved in HNSCCGDI2ZNF609NOTCH1CAMSAP1UHRF1CDR1miR-671-5pANTRL1TRERF1MYLKCCND1SPECC1RMND5ASEPT9–PARD3PDIA4RPMS1EPSTI1CORO1CCRIM1KIAA0907ZNF714GNG7PKD2CUX1FAT1

Paper: PMC9723173
